Paper: PMC11053545
Gene lists read by software from the paper's tables and supplementary files (Rummagene). Names were converted to human gene symbols, whatever the organism studied; row order is not kept.

Column: pharmaceuticals-17-00434.nxml-Table_2-Gene
Genes (6): ACAN CTSK GAPDH HIF1A MMP9 SOX9
